Paper: PMC8465037
Gene lists read by software from the paper's tables and supplementary files (Rummagene). Names were converted to human gene symbols, whatever the organism studied; row order is not kept.

Column: nanomaterials-11-02304.nxml--Sample
Caption: 1a,c show the schematics of the deposition setup and the laser conversion setup, respectively. **Table 1**  Manufacturing conditionsC1C2C3C4C5C6C7
Genes (6): C2 C3 C4A C5 C6 C7
